Paper: PMC10709558
Gene lists read by software from the paper's tables and supplementary files (Rummagene). Names were converted to human gene symbols, whatever the organism studied; row order is not kept.

Column: 41419_2023_6321_MOESM9_ESM.docx-0-Antibodies
Caption: performed as previously described [35]. Antibodies used in IHC are shown in Supplementary Table **S1**  Supplementary Tables
Genes (13): YAP1, PCNA, BAX, GALNT7, SAV1, GAPDH, MST1, ITGB1, LATS1, CCN2, KIF3B, YY1, BCL2

Column: 41419_2023_6321_MOESM9_ESM.docx-1-Assay
Caption: performed as previously described [35]. Antibodies used in IHC are shown in Supplementary Table **S1**  Supplementary Tables
Genes (19): TM4SF1, HMOX1, IARS2, EIF4EBP2, KIF3B, GALNT7, MSMO1, YY1, GAPDH, AURKA, TPM4, BICD2, VAMP3, TMBIM6, AREG, GANAB, ZDHHC20, TSC22D1, NOLC1
